Paper: PMC8928947
Gene lists read by software from the paper's tables and supplementary files (Rummagene). Names were converted to human gene symbols, whatever the organism studied; row order is not kept.

Column: cimb-44-00045.nxml--Gene
Genes (7): GNA12, PTEN, RELA, ITGA2, PRKACA, ARAF, CAMK2G
